Gene lists read by software from the paper's tables and supplementary files (Rummagene). Names were converted to human gene symbols, whatever the organism studied; row order is not kept.

Genes (6): METTL14, IGF2BP3, YTHDC1, FTO, METTL3, WTAP
Column: fendo-16-1705600.nxml-Table_1-Main_regulator

Genes (7): IGF2BP2, FTO, ALKBH5, YTHDF2, METTL3, YTHDC1, METTL14
Column: fendo-16-1705600.nxml-Table_2-Main_regulator

Genes (10): MAP1LC3B, ITGB1, TNFAIP3, PARP1, PHLPP2, CDK6, PSAT1, ANXA1, PIEZO1, CDK2
Column: fendo-16-1705600.nxml-Table_2-Potential_targets_or_pathways

Genes (6): WTAP, FTO, METTL3, IGF2BP2, TMT1A, IGF2BP3
Column: fendo-16-1705600.nxml-Table_3-Main_regulator

Genes (12): TUG1, ENO1, PINK1, TIMP2, DKK3, NLRP3, SAA2, CCN4, TRIM22, SOCS1, CAMK1, CIDEC
Column: fendo-16-1705600.nxml-Table_3-Potential_targets_or_pathways

Paper: PMC12827185
